Source: Rummagene, which extracts columns of genes from supplementary tables. Genes are given as human symbols even where the study used another organism, and not in the table's order.

Genes (37): RRM1, CDK4, CDK2, CDK7, CCNA2, MAD1L1, CDC23, CUL3, HUS1, CDT1, CCNH, CDK8, CCNB2, CCNY, CCNC, CDK1, LIN9, CCNB3, ATR, CDK12, CCNE1, ANAPC4, BUB1B, PKMYT1, MAD2L1, CDC20, CDKN1A, CUL2, CCNB1, CDK9, CDC27, CHEK1, ANAPC1, CDK5, TFDP1, CDC16, FZR1
Column: v1.xml-Extended_Data_Table_1-Mammalian_Homolog

Genes (12): COPS4, CDK1, CDK2, GINS1, GINS3, CCNE1, CHEK1, ATR, GINS2, GPS1, CCNA2, COPS5
Column: v1.xml-Extended_Data_Table_2-Mammalian_Homolog

Paper: PMC8403516
